Paper: PMC4120741
Gene lists read by software from the paper's tables and supplementary files (Rummagene). Names were converted to human gene symbols, whatever the organism studied; row order is not kept.

Column: v1.xml-Table_1-Gene
Genes (15): SORL1, FERMT2, ADAM10, PLD3, TREM2, INPP5D, MEF2C, APOE, PSEN2, PTK2B, CLU, CD33, APP, PSEN1, CD2AP

Column: v1.xml-Table_1-Related_AD_Risk_Genes
Genes (6): PTK2B, CLU, SORL1, APOE, CD2AP, BIN1
